Paper: PMC12794520
Source: Rummagene, which extracts columns of genes from supplementary tables. Genes are given as human symbols even where the study used another organism, and not in the table's order.

Column: mmc1.docx-0-Gene
Genes (8): COL1A1, COL3A1, ELN, FGF2, GAPDH, IL6, LOX, PDGFA
